Gene lists read by software from the paper's tables and supplementary files (Rummagene). Names were converted to human gene symbols, whatever the organism studied; row order is not kept.

Genes (5): EGFR, ERBB2, FOLH1, MUC16, VEGFA
Column: 41467_2021_22913_MOESM7_ESM.xlsx-Figure_2f-Unnamed_0

Paper: PMC8100127
